Paper: PMC4266764
Source: Rummagene, which extracts columns of genes from supplementary tables. Genes are given as human symbols even where the study used another organism, and not in the table's order.

Column: IJG2014-639687.nxml--Gene_name
Caption: heat shock cognate 70-kd protein (HSP70), and heat shock protein 90 kDa alpha (HSP90) (**Table 1**)  Primers used in quantitative real-time PCRHSP70HSP90MSTNCOL1A1COL1A2CALRβ-Actin
Genes (5): COL1A1 COL1A2 HSPA1A CALR MSTN
